Paper: PMC9709405
Source: Rummagene, which extracts columns of genes from supplementary tables. Genes are given as human symbols even where the study used another organism, and not in the table's order.

Column: Table_1.XLSX-S1-Table_S1_Summary_of_12_recognized_cuproptosis-related_genes
Caption: from the Second Hospital of Jilin University. The cuprotosis-related genes (CRGs) are shown in **Supplementary Table 1**  Click here for additional data file
Genes (12): ATP7A, ATP7B, DBT, DLAT, DLD, DLST, FDX1, LIAS, LIPT1, PDHA1, PDHB, SLC31A1
